Paper: PMC11302415
Gene lists read by software from the paper's tables and supplementary files (Rummagene). Names were converted to human gene symbols, whatever the organism studied; row order is not kept.

Column: pr4c00111_si_002.xlsx-3D-Gene_Symbol
Genes (2463): A2M AAK1 AARS1 AASDHPPT ABCA10 ABCD3 ABCE1 ABCF1 ABCF2 ABCF3 ABHD10 ABHD13 ABHD18 ABI1 ABLIM3 ABRAXAS2 ACAA2 ACACA ACADSB ACADVL ACAT1 ACBD5 ACIN1 ACLY ACO1 ACO2 ACOT1 ACOT11 ACOT13 ACOT7 ACOT9 ACP1 ACSL1 ACSL3 ACSL4 ACTA1 ACTB ACTL6A ACTN4 ACTR1A ACTR2 ACTR3 ADAR ADD1 ADIRF ADNP ADRM1 ADSL AFAP1L1 AFDN AFF4 AFG3L2 AFTPH AGAP3 AGFG1 AGK AGO1 AGO2 AGPAT5 AGRN AGTRAP AHCY AHCYL1 AHNAK AHNAK2 AHSA1 AIDA AIMP1 AIMP2 AK4 AKAP1 AKAP12 AKAP13 AKAP17A AKAP8L AKAP9 AKR1C1 AKR1C3 AKT1 ALB ALDH16A1 ALDH18A1 ALDH1A3 ALDH1L2 ALDH3A2 ALDH7A1 ALDOA ALYREF AMPD2 ANAPC1 ANAPC7 ANGPTL3 ANGPTL4 ANKHD1 ANKLE2 ANKRD11 ANKRD17 ANKRD28 ANKRD52 ANLN ANXA1 ANXA2 ANXA3 ANXA7 AP1G1 AP1M1 AP1S1 AP2A1 AP2A2 AP2B1 AP2M1 AP2S1 AP3B1 AP3D1 AP3M1 AP3S1 AP4E1 APBB2 APC APEH APEX1 APLP2 APMAP APOA1 APOB APOBEC3C APOC3 APOE APRT ARAP3 ARCN1 AREG ARF3 ARF4 ARF5 ARFGAP2 ARFGAP3 ARFGEF2 ARGLU1 ARHGAP1 ARHGAP12 ARHGAP35 ARHGEF1 ARHGEF10 ARHGEF2 ARHGEF5 ARHGEF7 ARID1A ARID2 ARK2N ARL1 ARL2 ARL6IP4 ARPC1A ARPC1B ARPC2 ARPC3 ARPC4 ARPC5 ASAH2 ASCC2 ASCC3 ASPH ASPHD1 ASS1 ATAD3A ATAD3B ATF7IP ATF7IP2 ATG2B ATIC ATL3 ATP1A1 ATP1A2 ATP2A2 ATP5F1A ATP5F1B ATP5F1C ATP5MG ATP5PB ATP5PO ATP6AP1 ATP6V1A ATP6V1B2 ATP6V1F ATP6V1H ATP9A ATR ATXN10 ATXN2 ATXN2L AUP1 AURKAIP1 BABAM1 BAD BAG2 BAG3 BAIAP2 BAZ1A BBX BCAP31 BCAR1 BCAR3 BCAS2 BCL2L1 BCLAF1 BCR BDH1 BEND3 BICD2 BLTP2 BLTP3B BLVRA BMP2K BMS1 BNIP3 BOD1L1 BOP1 BPTF BRCC3 BRD2 BRD3 BRD4 BRD7 BRIX1 BRWD1 BSCL2 BST2 BTF3 BTF3L4 BTN1A1 BUB1B BUB3 BUD13 BZW2 C10orf67 C11orf98 C18orf21 C19orf33 C19orf53 C1QB C1QBP C1orf35 C3 C4A C5 C7 C8orf33 C9 CAAP1 CACTIN CACYBP CAD CALD1 CALM3 CALR CAMK2D CAMSAP1 CAMSAP2 CAND1 CAP1 CAPN1 CAPN2 CAPRIN1 CAPZA1 CAPZA2 CARM1 CARMIL1 CARS1 CASK CAST CAV1 CAVIN1 CAVIN2 CBX2 CBX3 CC2D1A CCAR1 CCAR2 CCDC12 CCDC124 CCDC137 CCDC150 CCDC154 CCDC47 CCDC59 CCDC61 CCDC86 CCDC88A CCN1 CCNB1 CCNK CCNL1 CCNL2 CCNT1 CCPG1 CCT2 CCT3 CCT4 CCT5 CCT6A CCT7 CCT8 CD109 CD207 CD2AP CD44 CD59 CDC20 CDC25C CDC27 CDC37 CDC37L1 CDC42 CDC42BPA CDC42BPB CDC5L CDH13 CDK1 CDK11A CDK12 CDK13 CDK5RAP2 CDK6 CDK9 CDKN2AIP CDV3 CEBPB CEBPZ CENPE CENPF CENPT CEP152 CEP170 CEP170B CEP192 CEP350 CEP43 CEP55 CEP85 CEP97 CETN2 CFAP20 CFAP221 CFB CFL1 CHAMP1 CHCHD3 CHD1 CHD1L CHD2 CHD3 CHD4 CHD8 CHD9 CHERP CHLSN CHMP1B CHMP2B CHMP4B CHTOP CIP2A CIRSR CISD1 CKAP4 CKAP5 CKB CLASP1 CLASP2 CLASRP CLEC3B CLIC1 CLIC4 CLINT1 CLNS1A CLPB CLPP CLPTM1 CLPX CLTA CLTB CLTC CLU CLUH CMAS CMPK1 CNBD2 CNIH4 CNKSR2 CNN2 CNN3 CNOT1 CNOT12 CNOT2 CNOT3 CNOT9 CNP COASY COG1 COIL COL17A1 COL19A1 COL1A2 COL3A1 COL4A1 COL4A4 COL5A2 COPA COPB1 COPE COPG1 COPS4 COPZ1 COQ8B CORO1B CORO1C CORO7 COTL1 COX5B COXFA4 CP CPA2 CPNE3 CPSF1 CPSF2 CPSF4 CPSF6 CPSF7 CPT1A CRIP2 CRNKL1 CRYBG1 CRYBG3 CS CSDE1 CSE1L CSNK1A1 CSNK1D CSNK2A1 CSNK2A2 CSNK2B CSRP1 CSTF2 CTBP2 CTCF CTDSP2 CTNNA1 CTNNB1 CTNND1 CTPS1 CTR9 CTTN CUL1 CUL4A CUL4B CUX1 CWC22 CWC25 CWC27 CXCL1 CXXC1 CYB5R1 CYB5R3 CYFIP1 CYLD CYRIB DACH2 DAP3 DARS1 DARS2 DAZAP1 DBN1 DBNL DBT DCAF4L2 DCAF5 DCP1A DCTN1 DCTN2 DDAH1 DDOST DDT DDX1 DDX10 DDX17 DDX18 DDX19B DDX20 DDX21 DDX23 DDX24 DDX27 DDX39A DDX39B DDX3X DDX41 DDX42 DDX46 DDX47 DDX5 DDX50 DDX54 DDX55 DDX56 DDX6 DECR1 DECR2 DEK DENND4C DENR DERL1 DERPC DGKA DHCR7 DHX15 DHX16 DHX29 DHX30 DHX35 DHX36 DHX37 DHX38 DHX57 DHX8 DHX9 DIAPH1 DIAPH2 DIAPH3 DIDO1 DIMT1 DIP2A DIP2B DIS3 DKC1 DLAT DLD DLG5 DLGAP5 DLST DMAP1 DNAAF10 DNAH8 DNAJA1 DNAJA2 DNAJA3 DNAJB11 DNAJC10 DNAJC11 DNAJC13 DNAJC2 DNAJC21 DNAJC8 DNM1L DNM2 DNMT1 DOCK1 DOCK5 DOCK6 DOCK7 DOCK9 DOK5 DPM1 DPP6 DPYSL2 DPYSL3 DRG1 DRG2 DSG1 DSG2 DSG3 DSP DST DSTN DTD1 DUSP23 DVL3 DYNC1H1 DYNC1I2 DYNC1LI1 DYNC1LI2 DYNLL1 DYNLL2 DYNLT1 DYRK1B EBNA1BP2 ECE1 ECHS1 ECPAS EDC3 EDC4 EDF1 EEF1A1 EEF1B2 EEF1D EEF1G EEF2 EFHC2 EFHD2 EFNB1 EFTUD2 EGFR EHBP1 EHD1 EHD2 EHD4 EHMT1 EIF1AX EIF2A EIF2AK2 EIF2AK4 EIF2B4 EIF2B5 EIF2D EIF2S1 EIF2S2 EIF2S3 EIF3A EIF3B EIF3C EIF3D EIF3E EIF3F EIF3G EIF3H EIF3I EIF3J EIF3L EIF3M EIF4A1 EIF4A3 EIF4B EIF4E EIF4E2 EIF4G1 EIF4G2 EIF4G3 EIF5A EIF5B EIF6 ELAVL1 ELL ELOA ELOC ELOF1 ELOVL1 ELP1 ELP4 ELP6 EMC3 EMD EML4 ENAH ENO1 EP400 EPB41L2 EPM2A EPPK1 EPRS1 EPS15 EPS15L1 EPS8L2 ERBIN ERC1 ERCC3 ERCC5 ERCC6L ERGIC1 ERH ERLIN1 ERLIN2 ESD ESYT1 ESYT2 ETF1 ETFA ETFB ETHE1 EWSR1 EXD2 EXOC4 EXOSC1 EXOSC10 EXOSC4 EXOSC9 EZH2 EZR F2 F5 FABP5 FAM114A2 FAM120A FAM133B FAM193A FAM91A1 FARSA FARSB FASN FASTKD2 FASTKD5 FBL FBXO7 FCHSD2 FDPS FECH FEN1 FERMT1 FERMT2 FERMT3 FGB FGG FH FHL2 FIP1L1 FKBP15 FKBP3 FKBP5 FKBP8 FLG FLG2 FLII FLNA FLNB FLNC FLOT2 FMNL2 FMR1 FN1 FNDC3A FNDC3B FOSL1 FOSL2 FOXK1 FOXO1 FRG1 FRYL FSCN1 FSIP1 FTSJ3 FUBP1 FUBP3 FUS FXR1 FYCO1 FYTTD1 G3BP1 G3BP2 G6PD GADD45GIP1 GANAB GAPDH GAPVD1 GARRE1 GARS1 GART GATAD2A GATAD2B GBE1 GBF1 GDI2 GEMIN2 GEMIN4 GEMIN5 GFM1 GFPT1 GGT7 GIGYF2 GIT1 GIT2 GLE1 GLG1 GLO1 GLRX3 GLS GLUD1 GLYR1 GMPS GNAI2 GNAI3 GNB2 GNG12 GNL1 GNL2 GNL3 GOLGA2 GOLGA3 GOLGA4 GOLGB1 GPANK1 GPATCH1 GPATCH4 GPATCH8 GPHN GPX1 GPX3 GRIPAP1 GRSF1 GSDME GSK3A GSN GSPT1 GSPT2 GSTK1 GSTP1 GSTT2B GTF2F1 GTF2F2 GTF2H4 GTF2I GTF3C3 GTF3C5 GTPBP1 GTPBP4 GTSE1 GYG1 GYS1 H1-0 H1-1 H1-10 H1-2 H1-4 H1-5 H2AC20 H2AC21 H2AC25 H2AZ2 H2BC18 H2BC21 HABP2 HACD3 HACL2 HADH HADHA HADHB HARS1 HARS2 HAUS6 HAUS8 HBD HBS1L HCFC1 HDAC1 HDAC2 HDGF HDGFL2 HDHD5 HDLBP HELLS HEPH HERC2 HERC4 HEXIM1 HIGD1A HINT1 HK1 HK2 HK3 HLA-A HLA-C HLA-E HMCES HMGA1 HMGA2 HMGB1 HMGB2 HMGB3 HMGN1 HMGN2 HMGN3 HMGN4 HMGXB4 HMMR HNRNPA0 HNRNPA1 HNRNPA2B1 HNRNPA3 HNRNPAB HNRNPC HNRNPD HNRNPDL HNRNPF HNRNPH1 HNRNPH2 HNRNPH3 HNRNPK HNRNPL HNRNPM HNRNPR HNRNPU HNRNPUL1 HNRNPUL2 HOMER3 HOOK1 HOOK2 HP1BP3 HRNR HSD17B10 HSD17B12 HSD17B2 HSD17B4 HSP90AA1 HSP90AB1 HSP90B1 HSPA1B HSPA4 HSPA5 HSPA8 HSPA9 HSPB1 HSPD1 HSPE1 HSPG2 HSPH1 HTATSF1 HTRA1 HUWE1 HYOU1 IARS1 IARS2 IDH1 IDH2 IDH3A IDH3B IDH3G IFI16 IGBP1 IGF2BP2 IGF2R IK IKBIP ILF2 ILF3 ILK IMMT IMPDH2 INF2 INO80B INPP5F INPPL1 INTS6 INTS7 IPO5 IPO7 IPO9 IQGAP1 IQGAP2 IRS2 IST1 ITGA3 ITGA5 ITGA6 ITGB1 ITGB4 ITIH2 ITPKC ITPR3 ITPRID2 IVNS1ABP IWS1 JAGN1 JPT1 JPT2 JUNB JUP KANK1 KANK2 KARS1 KCTD3 KDM1A KDM3B KEAP1 KHDRBS1 KHSRP KIAA1217 KIAA1671 KIDINS220 KIF11 KIF14 KIF16B KIF20A KIF20B KIF21A KIF23 KIF2A KIF2C KIF3B KIF4A KIF5B KLC1 KLC2 KLHDC4 KNOP1 KPLCE KPNA1 KPNA2 KPNA3 KPNA6 KPNB1 KPRP KRI1 KRT1 KRT10 KRT13 KRT14 KRT15 KRT16 KRT17 KRT18 KRT2 KRT31 KRT33B KRT36 KRT5 KRT6A KRT6B KRT7 KRT74 KRT75 KRT76 KRT77 KRT78 KRT79 KRT8 KRT81 KRT82 KRT83 KRT84 KRT85 KRT86 KRT9 KRTAP11-1 KRTAP13-1 KRTAP13-2 KRTAP13-4 KRTAP19-7 KRTAP2-4 KRTAP3-2 KRTAP6-1 KTN1 LAD1 LAMA1 LAMA4 LAMA5 LAMB1 LAMB2 LAMB3 LAMC1 LAMC2 LARP1 LARP1B LARP4 LARP4B LARP7 LARS1 LBR LDHA LDHB LEMD3 LENG8 LEO1 LETM1 LGALS1 LIG3 LIMA1 LIMD1 LIMS1 LLPH LMF2 LMNA LMNB2 LONP1 LPCAT1 LPP LRBA LRCH2 LRCH3 LRPPRC LRRC15 LRRC47 LRRC59 LRRFIP1 LRSAM1 LSG1 LSM12 LSM14A LSM8 LTV1 LUC7L LUC7L2 LUC7L3 LUZP1 LYPLA2 LYPLAL1 LYRM7 LYSMD2 MACF1 MACO1 MADD MAGED2 MAGT1 MANF MAOA MAP2K1 MAP2K2 MAP3K20 MAP3K21 MAP3K8 MAP4 MAP4K4 MAP4K5 MAP7D1 MAP7D3 MAPKAP1 MAPRE1 MAPRE2 MARCKS MARS1 MAST4 MAT2A MATR3 MAVS MBD2 MBD3 MBOAT7 MCC MCCC1 MCCC2 MCM2 MCM3 MCM4 MCM5 MCM6 MCM7 MCMBP MCRIP2 MCTS1 MED1 MED12 MED13 MED16 MED19 MED23 MED31 MED4 MEMO1 MEPCE METAP2 MFAP1 MFF MFN1 MGST1 MIB1 MICAL3 MICALL1 MIDEAS MIF MINK1 MIOS MKI67 MLF2 MLH1 MLLT1 MMP19 MMS19 MNAT1 MOB1B MOB4 MOCOS MOV10 MPDU1 MPHOSPH8 MPP1 MPRIP MRE11 MROH8 MRPL1 MRPL12 MRPL13 MRPL14 MRPL15 MRPL18 MRPL19 MRPL2 MRPL20 MRPL21 MRPL22 MRPL23 MRPL24 MRPL27 MRPL28 MRPL3 MRPL32 MRPL35 MRPL37 MRPL38 MRPL4 MRPL41 MRPL43 MRPL44 MRPL45 MRPL46 MRPL47 MRPL48 MRPL49 MRPL50 MRPL51 MRPL55 MRPL9 MRPS10 MRPS11 MRPS12 MRPS14 MRPS15 MRPS17 MRPS18A MRPS18B MRPS2 MRPS21 MRPS22 MRPS23 MRPS24 MRPS25 MRPS26 MRPS27 MRPS30 MRPS31 MRPS33 MRPS34 MRPS35 MRPS5 MRPS7 MRPS9 MRRF MRTFB MRTO4 MSH2 MSH6 MSMO1 MSN MT-CO2 MT-CO3 MT-ND3 MT1E MT2A MTA1 MTA2 MTCL2 MTDH MTHFD1L MTIF2 MTR MTREX MTRF1 MTSS2 MVP MYADM MYB MYBBP1A MYCBP2 MYH10 MYH14 MYH9 MYL12B MYL6 MYO18A MYO19 MYO1B MYO1C MYO1E MYO3B MYO5A MYO6 MYOF NAA10 NAA15 NAA50 NAB1 NACA NACA2 NAE1 NAF1 NAMPT NAP1L1 NAP1L4 NARS1 NARS2 NASP NAT10 NAV1 NAV2 NBN NBPF20 NCAM1 NCAPD2 NCAPG NCAPH NCBP3 NCKAP1 NCLN NCOR1 NDRG1 NDUFA10 NDUFA12 NDUFA13 NDUFA2 NDUFA5 NDUFA6 NDUFA7 NDUFA9 NDUFAF2 NDUFAF3 NDUFAF7 NDUFB10 NDUFS1 NDUFS2 NDUFS3 NDUFS4 NDUFS6 NDUFS7 NDUFS8 NDUFV1 NDUFV3 NECAP2 NECTIN2 NEDD1 NEDD8 NEK1 NEK9 NELFE NEMF NF1 NF2 NFIX NFKB1 NFKB2 NFKBIE NFX1 NFXL1 NGDN NHP2 NIBAN2 NID1 NIFK NIPBL NIPSNAP2 NKAP NKAPD1 NKRF NKTR NME1 NMT1 NNMT NNT NOB1 NOC2L NOC3L NOL10 NOL12 NOL6 NOL9 NOLC1 NOM1 NONO NOP10 NOP14 NOP16 NOP2 NOP56 NOP58 NOS1AP NPEPPS NPM1 NPM3 NQO1 NRDE2 NSA2 NSDHL NSRP1 NSUN2 NT5E NTM NTPCR NUBP1 NUBPL NUCKS1 NUCLEOLIN NUDC NUDCD2 NUDT21 NUDT5 NUFIP2 NUMA1 NUMB NUP107 NUP133 NUP153 NUP155 NUP160 NUP188 NUP205 NUP214 NUP35 NUP42 NUP50 NUP54 NUP58 NUP62 NUP88 NUP93 NUP98 NVL NXF1 OAT OCIAD1 ODR4 OGA OGDH OGT OLFML2A OPA1 ORMDL1 OSBPL10 OSBPL3 OSBPL8 OSBPL9 OSTC OTOL1 OTUB1 OTUD4 OXA1L OXCT1 OXSR1 P4HB PA2G4 PABPC1 PABPC4 PACSIN2 PACSIN3 PAF1 PAFAH1B3 PAICS PAK1IP1 PAK2 PALM2AKAP2 PAPOLG PARG PARK7 PARP1 PARP15 PATL1 PBRM1 PC PCBP1 PCBP2 PCCA PCCB PCGF6 PCM1 PCNA PCNP PCNT PCYOX1 PDAP1 PDCD11 PDCD6IP PDE4DIP PDHA1 PDHB PDHX PDIA3 PDIA4 PDIA5 PDIA6 PDLIM1 PDLIM4 PDLIM5 PDLIM7 PDS5A PDS5B PELO PES1 PEX1 PEX11B PEX13 PEX14 PEX19 PFAS PFDN2 PFDN6 PFKL PFKM PFKP PFN1 PGAM1 PGAM5 PGD PGK1 PGM3 PGM5 PHB1 PHB2 PHF2 PHF3 PHF6 PHGDH PHIP PHKB PHLDB1 PHRF1 PHYHIPL PI4KA PIBF1 PICALM PIH1D1 PIK3C2A PIK3C3 PIK3R1 PIKFYVE PIN4 PIP4K2B PIP4K2C PKM PKN1 PKN2 PKP1 PKP2 PKP3 PLAA PLCB3 PLEC PLEK2 PLEKHB1 PLIN3 PLK1 PLOD1 PLOD3 PLRG1 PML PMPCA PMPCB PMS1 PMVK PNISR PNKD PNKP PNN PNO1 PNPLA8 POGZ POLD2 POLD3 POLDIP3 POLR1A POLR1B POLR1C POLR1E POLR1F POLR1G POLR2A POLR2B POLR2H POM121C PON1 POP1 POP4 POPDC3 POR PPA1 PPA2 PPAN PPAT PPFIA1 PPFIBP1 PPHLN1 PPIA PPIB PPIG PPIL4 PPL PPM1G PPP1CA PPP1CC PPP1R10 PPP1R12A PPP1R13L PPP1R2B PPP2R1A PPP2R1B PPP6R1 PPP6R3 PPT1 PRC1 PRDX1 PRDX3 PRDX6 PREP PRKAA1 PRKAR2A PRKDC PRKRA PRMT1 PRMT3 PRMT5 PRORP PROSER2 PRP4K PRPF19 PRPF3 PRPF31 PRPF38A PRPF38B PRPF4 PRPF40A PRPF6 PRPF8 PRPS1 PRRC2A PRRC2B PRRC2C PRSS1 PRSS3 PRX PSMA1 PSMA2 PSMA5 PSMA6 PSMC1 PSMC2 PSMC3 PSMC4 PSMC5 PSMC6 PSMD1 PSMD11 PSMD12 PSMD13 PSMD14 PSMD2 PSMD3 PSMD4 PSMD6 PSMD7 PSME2 PSMF1 PSPC1 PSTPIP2 PTBP1 PTBP3 PTCD3 PTDSS1 PTGES3 PTGR3 PTK2B PTPMT1 PTPN1 PTPN12 PTPN18 PTPN2 PTPN23 PTPRE PUF60 PUM1 PUM3 PURA PXDN PXN PYCR2 PYCR3 PYGB PYGL PYGO2 PYM1 QARS1 QRICH1 R3HDM1 RAB11A RAB11FIP5 RAB14 RAB18 RAB1A RAB1B RAB2A RAB32 RAB34 RAB3GAP1 RAB3GAP2 RAB4A RAB5A RAB5B RAB5C RAB6A RAB7A RAB8A RABGAP1 RABGGTA RABL6 RAC2 RACGAP1 RACK1 RAD21L1 RAD50 RAE1 RAI14 RALBP1 RALGAPA1 RALGAPB RALY RAN RANBP1 RANBP10 RANBP2 RANBP3 RANGAP1 RAP1B RAP2C RAPGEF6 RAPH1 RARS1 RB1 RBBP5 RBBP6 RBM12 RBM14 RBM15 RBM15B RBM17 RBM25 RBM26 RBM27 RBM28 RBM3 RBM33 RBM34 RBM39 RBMS2 RBMX RBMX2 RBMXL1 RBPJ RCC1 RCC2 RDH13 RDX RECQL REPIN1 REPS1 RER1 REXO4 RFC1 RFC2 RFC3 RFC4 RFC5 RHEB RHOC RICTOR RIF1 RING1 RIOK1 RIOX1 RIPK1 RNF213 RNF40 RNH1 RNPEP RNPS1 RO60 ROCK1 ROCK2 RP9 RPAP1 RPAP3 RPF2 RPL10A RPL11 RPL12 RPL13 RPL13A RPL14 RPL15 RPL17 RPL18 RPL18A RPL19 RPL21 RPL22 RPL22L1 RPL23 RPL23A RPL24 RPL26 RPL26L1 RPL27 RPL27A RPL28 RPL29 RPL3 RPL30 RPL31 RPL32 RPL34 RPL35 RPL35A RPL36 RPL36A RPL36AL RPL37 RPL37A RPL38 RPL39 RPL4 RPL5 RPL6 RPL7 RPL7A RPL8 RPLP0 RPLP1 RPLP2 RPN1 RPN2 RPP38 RPS10 RPS11 RPS12 RPS13 RPS14 RPS15 RPS15A RPS16 RPS17 RPS18 RPS2 RPS20 RPS21 RPS23 RPS24 RPS25 RPS26 RPS27 RPS27A RPS27L RPS28 RPS3 RPS3A RPS4X RPS5 RPS6 RPS6KA1 RPS6KL1 RPS7 RPS8 RPS9 RPSA RPTOR RRAS2 RRBP1 RRM2 RRP1 RRP12 RRP15 RRP1B RRP8 RRS1 RSBN1 RSBN1L RSL1D1 RSRC1 RSRC2 RTCB RTF1 RTKN RTN1 RTN4 RTRAF RUFY1 RUVBL1 RUVBL2 S100A10 S100A11 S100A13 S100A14 S100A16 S100A2 S100A6 S100A9 SACK1A SACK1B SACK1D SACK1H SACM1L SAFB SAFB2 SAP18 SAP30BP SAR1A SAR1B SARS1 SART1 SART3 SBDS SBF1 SBNO1 SCAF1 SCAF11 SCAF4 SCAMP1 SCAMP3 SCD SCFD1 SCFD2 SCG2 SCO2 SCYL1 SCYL2 SDAD1 SDCBP SDCBP2 SDF2 SDHA SEC11A SEC13 SEC16A SEC23A SEC23B SEC23IP SEC24A SEC24B SEC24C SEC24D SEC31A SEC61A1 SEC63 SEPTIN10 SEPTIN11 SEPTIN2 SEPTIN7 SEPTIN9 SERBP1 SERF2 SERPINA1 SERPINA10 SERPINB5 SERPINC1 SERPIND1 SERPINH1 SETD1A SETD1B SETDB1 SF1 SF3A1 SF3A2 SF3A3 SF3B1 SF3B2 SF3B3 SF3B4 SFN SFPQ SFRP1 SFSWAP SFXN1 SFXN4 SH3BP4 SH3GL1 SHC1 SHKBP1 SHMT2 SHOC2 SHROOM3 SHTN1 SIN3A SIPA1 SIPA1L1 SKA3 SKIC3 SKP1 SLAIN2 SLC16A1 SLC16A3 SLC1A5 SLC25A1 SLC25A10 SLC25A11 SLC25A13 SLC25A15 SLC25A18 SLC25A21 SLC25A3 SLC25A4 SLC25A5 SLC25A6 SLC27A3 SLC2A1 SLC30A1 SLC30A5 SLC30A7 SLC30A9 SLC35B2 SLC39A7 SLC3A2 SLC43A3 SLC4A7 SLC67A2 SLC7A5 SLK SLTM SMARCA2 SMARCA4 SMARCA5 SMARCB1 SMARCC1 SMARCC2 SMARCD1 SMARCD2 SMARCE1 SMC1A SMC2 SMC3 SMC4 SMCHD1 SMG1 SMG7 SMG8 SMNDC1 SMOC1 SMPD4 SMTN SNAP23 SNAP29 SNAPC4 SNCA SNCG SND1 SNIP1 SNRNP200 SNRNP27 SNRNP70 SNRPA SNRPA1 SNRPB SNRPD1 SNRPD2 SNRPD3 SNRPE SNRPF SNW1 SNX1 SNX16 SNX2 SNX27 SNX6 SNX9 SON SORD SOWAHB SOWAHC SP100 SPAG5 SPAG9 SPARC SPART SPATA2 SPATS2 SPATS2L SPCS2 SPCS3 SPRR1B SPRYD3 SPTAN1 SPTBN1 SPTY2D1 SQOR SQSTM1 SRARP SRCAP SREK1 SREK1IP1 SRGAP2 SRGN SRM SRP14 SRP19 SRP54 SRP68 SRP72 SRPK1 SRPK2 SRPRA SRPRB SRPX SRRM1 SRRM2 SRRT SRSF1 SRSF10 SRSF11 SRSF2 SRSF3 SRSF4 SRSF5 SRSF6 SRSF7 SRSF8 SRSF9 SSB SSBP1 SSR3 SSR4 SSRP1 STAG2 STAMBPL1 STAT1 STAT3 STAT6 STAU1 STEAP3 STIM1 STIP1 STK10 STMN1 STOM STOML2 STRAP STRIP2 STRN STRN4 STT3A STT3B STXBP2 STXBP5 SUB1 SUCLA2 SUCLG1 SUCLG2 SUDS3 SUGP2 SUMO1 SUN2 SUPT16H SUPT5H SURF6 SVIL SYAP1 SYMPK SYNCRIP SYNE2 SYNJ2 SYNPO2 SYNRG TACC1 TACC2 TACC3 TAF10 TAF12 TAF15 TAF2 TAF4 TAF4B TAF6 TAGLN2 TANC1 TANK TAOK1 TAOK2 TAP2 TARDBP TARS1 TASOR2 TBC1D15 TBC1D2 TBC1D2B TBC1D5 TBC1D8 TBCD TBK1 TBL2 TBX18 TCEA1 TCERG1 TCF12 TCHHL1 TCIRG1 TCOF1 TCP1 TDP2 TDRD5 TDRP TECR TENT5C TES TEX10 TEX2 TFB1M TFB2M TFG TFIP11 TFPI TFRC THADA THBD THBS1 THOC2 THRAP3 TIGAR TIMM10 TIMM44 TIMM50 TINAGL1 TJP1 TJP2 TK1 TKT TLK2 TLN1 TM9SF3 TMA16 TMA7 TMCO1 TMCO4 TMEM209 TMEM263 TMEM33 TMEM39A TMF1 TMOD3 TMPO TMT1A TNK1 TNPO1 TNPO3 TNRC6A TNRC6B TNS3 TNS4 TOGARAM2 TOMM22 TOMM40 TOMM5 TOP1 TOP2A TOR1AIP1 TOR3A TOX TP53BP2 TPD52 TPD52L2 TPR TPX2 TRA2A TRA2B TRAF3IP2 TRAF4 TRAF5 TRAP1 TRAPPC10 TRAPPC11 TRAPPC8 TRAPPC9 TRHDE TRIM25 TRIM28 TRIM29 TRIM47 TRIP11 TRIP12 TRIP4 TRIP6 TRMT10C TRMT112 TRMT6 TRRAP TSC1 TSG101 TSLIG3A TSLIG3B TSPO TSR1 TTC1 TTC17 TTF2 TTK TTLL12 TTN TUBA1C TUBA4A TUBB TUBB2B TUBB3 TUBB4B TUBB6 TUBG1 TUBGCP2 TUBGCP3 TUBGCP5 TUBGCP6 TUT4 TUT7 TWF1 TXLNA TXLNG TXN TXNL1 U2AF1 U2AF2 U2SURP UBA1 UBA3 UBA6 UBAC2 UBAP2 UBAP2L UBE2B UBE2D3 UBE2M UBE2O UBE2S UBE2V1 UBE2Z UBE3A UBP1 UBQLN1 UBR4 UBR5 UBTF UBXN4 UCHL5 UCK2 UEVLD UFL1 UGDH UGP2 UHRF1 UIMC1 UNC45A UNC5C UNC80 UPF1 UQCR10 UQCRC1 UQCRC2 URI1 USO1 USP10 USP14 USP16 USP24 USP34 USP39 USP5 USP7 USP8 USP9X UTP14A UTP23 UTP25 VAC14 VANGL1 VAPA VARS1 VASP VAV2 VCP VDAC1 VDAC2 VDAC3 VIM VKORC1 VPS13C VPS26A VPS26B VPS29 VPS35 VPS37A VPS4B VSX2 VTI1A VTN VWA8 WAC WASF2 WASHC2A WASHC4 WASL WBP11 WDHD1 WDR1 WDR11 WDR18 WDR33 WDR36 WDR6 WDR70 WDR77 WDR81 WDR82 WNK1 WRNIP1 XAB2 XPO1 XRCC5 XRCC6 XRN1 XRN2 YAP1 YARS1 YARS2 YBX1 YBX3 YES1 YIPF5 YKT6 YLPM1 YTHDC1 YTHDC2 YTHDF1 YTHDF2 YWHAB YWHAE YWHAG YWHAH YWHAQ YWHAZ YY1 ZAR1 ZC3H11A ZC3H13 ZC3H14 ZC3H15 ZC3H18 ZC3H4 ZC3HAV1 ZCCHC10 ZCCHC17 ZCCHC3 ZCCHC8 ZFC3H1 ZFP36L2 ZFP91 ZFR ZFYVE1 ZFYVE16 ZMYND8 ZNF114 ZNF148 ZNF207 ZNF281 ZNF318 ZNF326 ZNF329 ZNF333 ZNF468 ZNF512 ZNF516 ZNF592 ZNF593 ZNF638 ZNF687 ZNF706 ZNF711 ZRANB2 ZRSR2 ZSWIM8 ZYX

Column: pr4c00111_si_003.xlsx-Sheet1-Unnamed_1
Genes (18): AKT1 BAX BCL2 BCL2A1 BCL2L1 BCL2L2 MCL1 PAK1 PRKACA RAF1 SFN SNCA YWHAB YWHAE YWHAG YWHAH YWHAQ YWHAZ

Column: pr4c00111_si_004.xlsx-Sheet1-Gene_Symbol
Genes (127): AACS AAK1 ABCD3 ACADVL ACBD5 ACOT1 AKAP1 AKAP12 AMPD2 APOA1 ARFGAP3 BAD BAZ1A BCL2L1 CCDC88C CDV3 CHMP5 CISD1 CLK3 COL3A1 COL4A1 COL5A2 COX4I1 COX5B CPSF2 CROCC2 DIAPH3 DNM1L DPYSL3 DUSP3 EEF2K EFHD2 ELP4 F5 FBLIM1 FGB FGG FKBP8 FPGS FYTTD1 GEMIN2 GNB1 GSDME HARS1 HAUS7 HBD HCLS1 HEPH HNRNPUL2 HSPE1 IGBP1 IMPA1 INTS3 ITPK1 JPT2 LAMA1 LAMTOR1 LYPLA2 MAP3K21 MAP3K7 MAVS MFF MYO19 NCK1 NDRG1 NDUFA12 NDUFAF2 NDUFAF7 NDUFB3 NECAP2 NOTCH2 NUDT4 NUDT5 OCIAD1 OTOL1 PCBP2 PCMT1 PDAP1 PFDN2 PIP4K2C PLIN3 PTPMT1 RAB13 SAR1B SCFD2 SEH1L SEPTIN11 SFN SH3KBP1 SMG9 SMS SNAP29 SNCA SNRNP40 SPAG9 SPTBN2 STBD1 STIM1 STMN2 SYAP1 SYCP2 TACO1 TAPBP TBC1D2 TCHHL1 TDRP THBS3 TIMM44 TOMM20 TOMM5 TPD52L2 TRAPPC12 TSC22D1 TTC1 TXN UAP1 UBA1 UBA6 UPK3B VIRMA VPS33B VPS4B WDR45 YWHAB YWHAE YWHAG YWHAZ
